Gene lists read by software from the paper's tables and supplementary files (Rummagene). Names were converted to human gene symbols, whatever the organism studied; row order is not kept.

Genes (1462): PRR35, COMP, MGAT5B, DLG1, ACSS2, UBALD2, SKOR1, DHDH, MZB1, SCGB1D1, ZNF638, OTUD6B, SDK1, GJD3, DDX43, SLC25A1, MRPL13, CEP76, TNFRSF8, MRPL57, THEMIS, TCN2, GLOD5, TYMP, BCL6, BRINP1, TMEM203, ZNFX1, ODAM, GPR12, NCK2, ACOX3, CD200R1, PLAG1, RTCA, TTLL8, MRPL28, PDZD11, FAM3D, MDGA2, PRKAG2, LAMTOR3, PNMA3, URB2, PTPN13, SPINK4, ZNF791, MASTL, PTCH1, PGAP6, TNS4, C16orf54, PLAU, SAG, IFT70A, ADK, CYTH2, MORC2, REEP5, TAMALIN, SNX22, RBFOX3, HNRNPM, CST7, RRP9, SBF1, EVPL, XAF1, PLCL1, ALOXE3, C9orf43, SPIRE1, CTDSP2, LENG1, OIP5, RPL34, FITM1, LGMN, UCN, EPB41L1, FES, ZSWIM9, H3-3B, KLRC3, H1-0, MEP1A, CEND1, MATN2, SUCO, PRND, LRMDA, DLX1, TWIST1, IMPA2, DDX18, EMC4, TMPPE, IRF6, SKIC2, TRIR, IHH, CIRBP, SNED1, CARD8, SZRD1, H1-8, GPRIN3, NDUFS1, KCNC3, SNTB1, TSPYL1, SNF8, NAF1, ESPL1, GFPT2, FABP7, OR4D5, PRKD1, SFRP2, BIN1, TKFC, KHDC4, CNKSR2, SPR, ZNF665, DYNC2I2, AFP, IL9R, WFDC5, OR13C3, SMO, LLGL2, ENTPD7, CCDC175, NUF2, HKDC1, SESN3, ZNF770, CSTF1, ZMAT1, RAPSN, MMP17, RNF151, GOLGA4, STX11, H2AC20, ABTB2, MYH8, COX20, CBX5, PLXDC1, MAGOH, PLEKHM2, OR4B1, CENPT, ERICH1, LBP, F8, EEF2K, LAS1L, SPRR2E, LHFPL6, LYSMD3, NUFIP1, FUOM, MFSD6L, ITPKB, ZKSCAN1, CIRSR, KIF13B, PCSK1N, GGT5, EPHA2, TRIP4, BMF, HRAS, RSPH9, DHX33, SPMIP7, HES7, ATN1, PKNOX2, RAB27A, HSD3B7, CHD9, NOP10, ZNF568, EGFL6, FRS3, SIGLEC16, CALCOCO2, CPAMD8, KLHL29, SRP54, SERF1A, GARIN1A, EIF4EBP1, SMR3B, TMEM120A, INF2, ADAMTS17, MEP1B, PPP2R5C, RPS20, GNA14, RPH3AL, LMO1, OR4S1, RIMKLA, RAE1, SRCAP, NMNAT3, OVOL3, CCDC121, RBIS, ZNF71, ATP5F1E, CCAR1, TRIM45, TMED1, CPSF4, MRPS18C, MNS1, NCR2, MZT2A, H2BC1, SSBP1, DKK4, METTL26, BRI3, LARGE2, GLT6D1, AIM2, PSMA8, CYSTM1, IP6K2, PCGF5, ODAD3, SLC60A1, SLC33A2, TESK1, CRTAM, ZNF676, PMVK, BTBD17, MAB21L1, TMEM222, TMEM80, FGF3, TENT5D, ELF4, MYL6B, HEXD, NOP56, IGFBP5, PLEKHB1, CACNG7, IL2RG, PCNX4, MAPK1IP1L, SLC1A3, PRSS23, SBNO1, TRPM2, TECR, TEF, TMED4, UBL4B, HIP1R, TEX29, ZNF780A, KLHDC9, CEACAM3, MYLK2, SEMA3B, HOMER1, MRPS14, CPA5, SLC30A4, POLR2L, AKIRIN2, SULT1C4, RIOX2, ODF4, SEMG1, ABHD17C, ZNF429, CA1, PDC, SNX4, PPP1R35, MOCOS, TGFB1I1, ITLN2, TRIM74, ARHGEF6, HAAO, GALM, BTG1, RNASE11, ODF1, ACIN1, YPEL5, WDR41, CDC42BPA, FGF7, R3HDM4, ROR2, SPATA6, CSF1, ZDHHC24, CNTLN, CLDN7, CD83, TMEM174, NPFF, NFKBIB, SLC27A5, OR5A2, DPEP3, ZC3H10, SIPA1L3, CHCT1, NDUFS2, TPCN1, ZSCAN4, CCL19, DBX2, SEC23IP, ARL5C, OLFM4, ME1, NLGN1, TUBA1B, CDC6, FOCAD, TNFRSF12A, MEX3D, MLEC, CBLN2, CPNE9, TRPV2, SNX11, IFIT2, ARL2BP, NRDE2, P2RY14, HOXB3, TANC2, FOXC2, TMEM131, MUC6, RSKR, SPACA1, SNRPF, APOBEC3B, PIGL, OR5D18, KHDC1, CYP11A1, EMILIN1, TCAF1, NLRX1, GCHFR, ABCA2, TSLIG3C, SETBP1, MLX, ERCC6L, PNPT1, PSMB5, HTRA2, EIF4E3, SLCO5A1, PTPN5, TCEAL1, C3orf70, FEZ1, POPDC3, LPCAT1, DCDC1, CDK5RAP3, PLEC, DNAJB13, PALMD, NINJ1, CDH23, QRICH1, NKX2-2, ARRDC1, MUTYH, HS3ST6, FAM13C, SPANXN3, STOML1, CD244, EFL1, STAT5B, PTMS, RTN3, PAXX, MYO18B, OR2T33, EVX1, IL12A, PDZRN4, DCTN4, GNPNAT1, GSDME, SLC30A3, ASRGL1, LAPTM5, KIF20B, MAPK12, NGFR, ASIC2, WSCD2, TUBA3C, LUZP2, OSBP, PRM2, SSB, TAF8, KRTAP19-4, OGFR, S100A14, MED6, TTLL9, ELK3, GSTM1, ATP7A, PSMB10, ZNF497, COA1, FSTL4, TRPV4, OR1E2, PDZK1, FAM120C, MRPS2, HNRNPH2, TMEM219, TMEM143, SRP9, PCNT, BRMS1, ZNF7, MYH1, SORBS1, RCOR2, STING1, NOX4, DCAF4, ZNF750, AFMID, CAMK1, CATSPER4, OXNAD1, TMC2, IPO9, ANKRD37, PDZD8, NTAQ1, FKBP5, TMEM160, SLC25A25, TUBGCP3, GTF3C6, PIM1, PYGM, MLLT1, ATP6V1G3, PDE6B, ZNF683, MORN4, PICK1, RNF113B, ABHD18, GGCX, HINFP, LAMTOR2, ZNF146, DYNC1LI2, KICS2, OXGR1, ZNF677, BAG5, CSK, ATP5F1D, C6orf118, HSD17B3, EFCAB7, POLR2G, HMCN2, TXLNG, ANKRD36C, MYCT1, SLFN12L, SMIM14, CD1D, DOT1L, OR11G2, TOP1MT, MYO1C, CRADD, VPS26C, SRD5A1, CDH9, ELP3, REEP2, FAM178B, FAM216A, PP2D1, OR1S2, ATF7, PTPRT, GLI2, PKD1, M6PR, SH2D1A, LIG1, LYG2, CCDC107, SLC18A2, ESYT3, DEXI, LRP3, HUS1, IL26, FBXW10, GPLD1, MICOS10, CNTN6, EPYC, TNFAIP1, TSPAN3, CHPF, CA5B, MYORG, MTFMT, RBM43, MEMO1, ATP23, MRPL37, ZNF449, ANKRD31, KCNK7, ATP6V0E1, ANKRD13B, MFSD12, LAMP1, DNAJB8, NLGN2, BMP8B, ZNF354B, APLP1, NDUFB2, PLEKHG2, ANOS1, NLGN3, BNIP3L, CACNA2D1, PLEKHJ1, N4BP2L1, RBBP7, FAM217A, CCDC137, PSAP, IL33, PROX1, YIPF4, PLXNA1, ACAD8, TAF2, VIM, PGP, ODC1, MECOM, LRPAP1, ZC3HC1, RPS15, CNOT11, PIK3C2B, TPSD1, SLC29A2, SREBF1, CYB561, PSENEN, ALDH2, FXYD2, CSRP3, EPS8L2, TIPE3, ZSCAN5A, SPDYE4, RFX7, NR2F6, PITPNM1, TRAF2, IMPDH2, AP1B1, MS4A8, SUSD2, TBCD, VBP1, TENT4A, CADM2, PITPNA, ABRAXAS2, HMGN4, SYNGR2, SHKBP1, CBLN1, R3HCC1, PLAAT5, GEMIN2, CNGA2, LRRC4C, CFAP44, CNOT6, FGL1, GOLGA7, MPDZ, TIMCC, C4BPB, GRM4, GJB3, CD226, ZNF45, TBCK, IDH2, NLRC3, BANF1, LRRC47, ARHGEF19, IKBKB, HABP2, PARD3, DPP7, ISYNA1, TTC39B, DNAJA4, TAL1, OR52A5, CAMKK2, CERS3, MKS1, PIGF, REXO1, ZNF280C, CFAP184, PRR30, PABPC4, RNF214, LUC7L3, FAXC, ASCC2, RASGRP4, CLDND2, PRKACG, GAPDHS, NOX1, BAD, MUCL3, PGLS, ATP6V1B1, LELP1, SNORC, ZNF316, NRK, FAM193B, NOC4L, PFKL, NDST2, NR1D1, SLC24A4, GTPBP1, LTBP3, PLAGL2, NT5C3A, DNAJC17, TUT7, KCNQ4, ARHGEF15, KLF4, CHMP2A, TRIM67, ZIM3, PTPRN2, GPM6B, SPATA18, CYGB, DDX25, RASSF10, ADRA1D, PRDM15, GGN, KHDRBS2, FUS, KCNV2, KCNJ6, PAK4, SLC7A10, PEX19, POLB, CTR9, WDFY3, OTUB2, PDRG1, BLOC1S2, BMP5, ARRDC3, AMH, RBPMS2, STRN4, SDHA, DRC10, DBNDD1, PFKFB1, RASA3, CIB2, KCTD8, NID1, GABRA5, SUB1, NDUFA13, PLA2G6, ATP11A, ZNF500, ANKEF1, NR5A1, HCK, FKBP3, THEM6, ZNF774, GZMK, ZIC1, OR10D3, SPCS1, TCF20, PRKAR2A, UCN3, PCOLCE, ATL1, SH3GLB2, CSRP1, POR, HMG20B, FZD9, TRHR, RNF133, DNAJB6, GNPDA1, NICN1, FIMP1, CCDC66, MAPKAPK5, LRIG2, NOTCH2, CDK12, PRB2, PPIE, CDKN1C, MAP4, SSX5, ZBTB46, HEG1, PARS2, RASAL2, ZMAT2, CHMP5, ADAM8, LACC1, IL1A, DOK2, FBXL15, XYLT2, CRYBA1, ZNF692, DMBX1, RARS2, FAM149B1, NELFA, GZMM, SYMPK, SPINT1, MYBBP1A, PDK2, NTS, PI4K2B, ELAC2, IFT70B, AFG2A, CTDNEP1, HSPA4, GRIN3A, RASL11B, IP6K1, INTS12, HRK, SYT7, MYH9, UNC13D, PARP10, OR14C36, OR2AG2, DSPP, TELO2, RHOT2, MAGEE2, ST3GAL2, EAF2, BMAL2, SEC61A1, LYRM1, TMEM170A, ACTR10, GABRG1, MRGPRX2, MICA, FCHSD2, GSG1L, AHCTF1, TNNI2, UGP2, AGBL5, ADARB1, TMEM37, CLEC1A, SDHB, TMED9, SPATA3, FRMD8, TAF12, CNTN5, LGI4, DUS2, UGT1A6, CIDEB, HEATR4, USP5, PIN1, YTHDC1, ST6GALNAC4, PTGES3L-AARSD1, GATD1, CCT6A, HUNK, FOXK2, IVL, TMEM229B, MARCHF6, RAB8A, STK4, WRNIP1, SLC6A3, RASSF9, PTBP3, FFAR2, SLC66A2, NAV1, CPNE3, VLDLR, TSPYL6, EIF3C, NREP, TTK, GNGT1, CARMIL2, EPB41L4A, TRIM54, TNNT1, FGF12, CDK2AP2, LZTS3, WDCP, STAM, RCVRN, MAPK8IP2, FTO, SORCS3, ABCC11, ASB8, MRM2, GLCE, ELAVL3, SEC14L2, H3C4, CD2BP2, ZNF296, MUC1, MC2R, RLBP1, PURG, SAXO1, TMEM267, BPTF, CLK4, SLC19A3, AJAP1, NKAPL, SUGT1, RRP12, PIP4K2A, SIX3, DAOA, MAGEC3, HSPD1, KIAA1143, GTF2IRD1, KCNA5, ZNF687, A4GNT, PAGE1, TUBGCP6, NECTIN4, CYP27C1, ZSCAN5C, PAX9, IZUMO2, NPAS4, WNT8A, RXFP4, KCNMB2, OTOF, ITGBL1, NOSTRIN, WIPF3, PIAS4, ITM2C, SAMD15, WFS1, GLT1D1, MAZ, IRS2, BSDC1, TBC1D22A, PSMC5, CLEC3A, PPP3R2, PDE8B, LTBR, ZNF223, SSU72, SIX2, CTSW, GRHPR, ARIH1, B9D1, ATMIN, AK4, TTLL10, EPHA7, L3MBTL4, ZNF581, B3GAT2, SNRPD2, PPP2R2C, ZBTB5, NUP43, CORO2A, PLBD1, FOXN4, OR4D1, ASCL2, MLIP, NDUFS5, KIF26A, TFAP2B, ACP7, DDIT4L, RIN3, CRABP1, ZNF165, REV3L, FREM1, FBL, PLEKHA4, CYP2D6, NUDT16L1, CX3CR1, NABP1, SMAD1, TRIP10, HECTD4, PIGR, CEP72, ENPP5, SNAP91, UBXN8, HNF4G, ZFP92, DLX3, CHLSN, ASB7, ADGRB2, PHRF1, PDPK1, XIRP1, NEU3, OTOL1, IFFO2, RPS4X, KRT84, RGS14, KLRG1, ACTR5, GNG13, IER5, FAM181B, IL4, OR10A7, MAD2L1BP, CCN5, FGF9, XRN2, ZNF24, VSTM1, RHOD, MORN1, CHI3L2, RCOR1, FOXN1, COPS3, AVEN, SACK1B, CHST10, PEX13, APOL5, BMPR1B, ENGASE, PPM1F, H4C16, NKPD1, PTH, SETD1B, FAM20C, ADNP, MYOM3, SH3BGRL2, AIP, IGLL1, OPHN1, HMGB4, HSPA6, CNGB1, SFXN3, KRTCAP2, RMI2, GEMIN6, PAEP, GRAMD4, CD80, S100A11, MIX23, LCE3D, UFC1, TRPC4AP, CA10, GABARAP, SETX, COL7A1, SP8, RBBP9, GUCA1B, ARV1, TIMP1, PKIA, FOXD3, SRRM1, ENTPD1, NIFK, NPSR1, TSC2, TRPM5, CLEC3B, EPHB6, GPX4, ZZZ3, DCBLD2, TUBG1, TRIM58, TCEAL7, LBX2, CDKL5, KRT4, POGLUT3, ASPG, NFIL3, IGSF9, BEST4, CTRC, ANAPC4, RPL36AL, RMC1, MIB1, TNP2, CRYAA, SEMA4G, RGS12, OLFML1, VAPA, ALPI, RSPH10B, NCAPD3, CC2D1A, BAG4, SELENOW, DEDD, COX10, KCNH5, ESPNL, NACA, KIRREL3, RNF141, MRPL15, JADE2, TMEM175, CXCL17, MTMR4, SGO2, SOX3, MAPK4, CKAP2L, HECTD3, ABI3, ABLIM3, PTRHD1, ZNF626, USP49, SLC16A8, DTNBP1, PXDN, DCD, PDIA6, CTAG2, PRAMEF10, PROZ, THG1L, NEXMIF, LDLR, ALKBH5, TRIML1, UQCRFS1, SCRN2, YBX3, PSTK, DUSP9, BARX2, LTK, SH2D2A, SMIM21, EIF2S3, OR11A1, LRRC8A, CAPRIN1, HMGB2, TEX10, PPP2R5B, LDLRAD3, HBM, PIK3R5, SMAP2, TRIP12, NAGPA, ARSL, GBX2, FLT1, ARMC7, ZNF697, WNT4, ZNF444, THOC3, ZNF25, CD300LB, PRUNE2, TNNI3, CNGA4, SENP6, TSPAN9, EZHIP, PDCL3, EMC1, SLC9A8, NAA50, EBNA1BP2, FZD10, FGF21, MUC13, KLC4, PIWIL3, SSR1, H1-10, PDAP1, NOP16, CAMK2G, TMEM150B, GLYATL1, PSMD1, RWDD1, GLIS2, GFM1, TOX2, OPRPN, MMP2, GTF2A1, PCDHB10, XAGE5, TPX2, NDRG4, BST1, MAP6, MTMR7, ADAMTS3, EXOC3L4, DDX60L, KIAA2012, UMOD, SRP19, AQP2, ATP1B1, POLR3F, RASGRF1, SNX8, GPR156, CAPRIN2, RAD18, GJC3, VAV2, PTGR2, CDON, PROS1, KLHL25, RAB15, SRSF12, TMEM151B, STAG3, PDE9A, OR2AJ1, LRRC73, TUSC1, CERKL, DPYS, MRPL27, LSG1, OR4K2, NRN1L, MRPS28, HORMAD2, TIGIT, MMEL1, POU4F3, NUPR1, DRD4, ANKDD1A, RANGRF, ITPKA, ATP9B, KIR3DL1, ERMN, GFAP, ANKRD18A, XPC, ARPP19, HOXB13, SMARCAD1, OCEL1, SRMS, MTF2, SPRR1A, TMEM201, TFAP2D, S1PR4, RASD1, TMEM43, KLHDC8B, MAGEC1, MCM10, UACA, TOGARAM2, POLR3G, PPOX, PMEPA1, ALG14, LTV1, ATXN3, ZBTB7A, ETFRF1, TRIM22, RHOXF1, PKN3, CD276, PLA2G15, FAM241B, HMX3, HDLBP, SNTN, PRRX2, MAGEC2, KEAP1, MBD3L2B, FBXO32, PI3, SLC5A6, PSMA5, RECQL, HS3ST3B1, ELP5, RIPPLY3, ASF1A, PTGER1, PEX11G, GJB7, FNDC5, KAT2B, PEAK3, ARHGAP35, RPL3, MRPL22, TIMM10, TTC23, NSUN5, UBA2, IER3IP1, GPR62, SNAP29, SLC27A6, DUSP28, FTH1, SAMD7, KDELR3, SPATA24, BEND5, IRAG2, CRYGN, GJC2, NMNAT1, MYLIP, PC, TMEM50A, CDK17, CNN2, MUCL1, RBM4B, ARAP1, LSM12, MPHOSPH10, WDR48, CEACAM21, CERS4, NLRP8, ZNF787, PHETA1, TCF7L2, BAMBI, IL27RA, TIMM29, CLCN6, PTGFRN, CDC37, CATSPERD, MEI1, GATB, CALD1, ARRDC2, PLIN4, SLC22A4, RBM6, MUC12, HTATIP2, CNMD, SHCBP1L, TRA2B, CELF4, PANX2, IMMT, CORO1A, MED26, MOB3C, PCDHB5, SNRPD1, CHCHD6, PLP2, AGL, GNB4, STAC2, SNW1, PIMREG, RASA2, COPE, GSC2, KLHL31, DMAP1, GALNT15, MED18, SYCN, EFNB1, DMP1, MN1, GPR157, NUP214, SPACA4, ADCY3, OR51Q1, PILRA, DDX11, COQ7, RPRML, SRC, SPSB2, ODAD4, FZD6, CYP4F8, NNAT, METAP1D, VTI1B, CCDC9B, SLC45A4, CARNMT1, RFC1, CCL26, CTSH, STK32C, SORCS1, OR2H1, PNPLA6, PALM2AKAP2, FARP2, GUF1, ZNF675, ACTRT3, EXOSC10, LCN8, OR56B4, HEPACAM2, ALG10, PLPP4, HAX1, ZNF281, PTS, TCF23, FSIP1, CCDC146, WDR97, ESF1, ATP2B1, DNAJC19, METTL27, CPN2, SNAPC4, NOSIP, PCDHB9, SLC25A47, LMNB1, MPL, DCAF15, ZFP36, PRSS8, EFCAB5, CFAP68, LPAR1, RNF44
Column: pone.0026669.s005.xls-Feuil1-Supplemental_table_S3_List_of_differentially_expressed_genes_after_hesperidin_consumption
Caption: **Table S3**  List of differentially expressed genes after hesperidin consumption.(XLS)  Click here for additional data file

Genes (1505): KHDC1, STAT5B, ARMC7, XRN2, FAM178B, FOCAD, PAK4, NOTCH2, VTI1B, RHOT2, CEP76, HECTD3, IZUMO2, ATP6V0E1, SACK1B, ADK, CNGA4, JADE2, ZSCAN5A, HNRNPM, PDZK1, GLYATL1, ZNFX1, MUC12, SRD5A1, FCHSD2, NPAS4, SRC, ZFP92, C16orf54, TRA2B, CPN2, AIP, PANX2, PITPNA, IL4, OR51Q1, HMG20B, TRIM67, KCNH5, ZNF24, CHMP2A, NUFIP1, ESPNL, LUZP2, TIMM10, PXDN, NTAQ1, DHX33, MEMO1, AGBL5, OPRPN, NLGN3, PIGR, MAPK12, PKIA, KIAA0825, KIF26A, CA5B, SLC25A47, CNTN5, PPP2R5C, IL27RA, PRRX2, NDUFB2, TMEM203, CLEC1A, LENG1, RMC1, ZNF683, ZNF146, SRP54, NRN1L, CDK12, SEMA4G, HSPD1, OR13C3, TBC1D22A, HSPA4, IMPA2, DNAJC19, REV3L, HS3ST6, PSMA5, SBF1, PTPRT, KLRG1, QRICH1, LIG1, SLC1A3, GLT1D1, MORN1, PLAAT5, PRSS8, OSBP, HKDC1, PPM1F, LTBP3, STK4, SNRPD2, GALNT15, ANKRD37, OR2AJ1, KCNQ4, SGO2, CCDC107, ENTPD7, IKBKG, ANOS1, ATF7, DHDH, POGLUT3, HNF4G, F8, TAMALIN, POR, CDC37, XAF1, ELAC2, CFAP184, OR10A7, IER5, ODAD3, RAB8A, ADAMTS17, NLRC3, TUBGCP6, TFAP2B, SPATA3, TEX29, ZNF770, NCR2, ANKRD31, SMAP2, NT5C3A, RNF103, DNAJC17, NOSTRIN, GNPDA1, TIMP1, TMEM158, CLDN7, LAS1L, SNAPC4, TPSD1, ERICH1, PRDM15, HAAO, CBX5, GPX4, OR14C36, PKN3, PABPC4, SAMD7, CNKSR2, PCDHB10, SLC27A5, INTS12, GGN, KLHDC8B, TEF, CDKL5, CYP2D6, UBL4B, CCDC175, CERKL, MIX23, FKBP5, TXLNG, BSDC1, BRMS1, SLC6A3, PCDHB5, SLC19A3, HNRNPH2, ARSL, ABLIM3, PI4K2B, ZNF638, CLK4, UCN3, PWP2, NDUFA13, PURG, LARGE2, HOXB3, ACTR10, IPO9, FITM1, DYNC1LI2, H3C1, ARL5C, GGCX, VPS26C, EPS8L2, ZBTB46, MGAT5B, MRPL15, COL7A1, GUCA1B, MEI1, SORCS3, STRN4, NOP10, TRIM74, PRKD1, SPR, MN1, MEP1B, BANF1, DEDD, MUC13, EFNB1, FAM149B1, NKPD1, KRTAP13-3, NKX2-2, OTOF, APOL5, ARHGEF15, ZC3HC1, SNX22, NICN1, METTL27, MFSD12, CSRP1, RANGRF, SBNO1, SYNGR2, CHCT1, FAM216A, LCN8, HMX3, MYORG, PARS2, CLCN6, MAD2L1BP, TAL1, GJC2, ZZZ3, MECOM, TMEM170A, NR5A1, ATP5F1D, PTGR2, CYP11A1, FOXK2, PTRHD1, SCRN2, FZD9, ADARB1, TRIM22, OR4D1, SPIRE1, TMED1, TMA7, ESYT3, NDUFS5, SDHB, P2RY14, TMEM80, FAM181B, PROS1, NDUFS2, RASA3, KCNMB2, CC2D1A, CCDC66, ANAPC4, PDK2, BPTF, DUSP28, GJD3, LTK, PDC, TECR, SLFN12L, OR2W1, DDIT4L, LRIG2, SOX3, NACA, WDCP, KLHL31, PDE6B, MRPL13, SH3GLB2, THEM6, RASSF9, EIF4E3, LSG1, GPRIN3, ZBTB5, SLC5A6, MRGPRX2, LRMDA, VLDLR, GJC3, FOXC2, MEP1A, RPS20, THOC3, IGSF9, BCL6, OTUD6B, CCN5, NDST2, GNB4, COQ7, TUBA3C, TCF20, TRIP12, WDR48, TANC2, MPHOSPH10, POLR3G, ESF1, CX3CR1, SPINT1, GRIN3A, MRPL37, MRPL28, AQP2, CCDC137, FTH1, SREBF1, NR1D1, PGP, OR56B4, GEMIN6, ATMIN, TMEM267, CDC42BPA, SMIM21, ZNF281, SDK1, C6orf118, SLC7A10, MT-ND6, NSUN5, OLFML1, PP2D1, STING1, LAMP1, XAGE5, PLIN4, DNAJA4, ANKEF1, TPCN1, GABARAP, WNT4, SLC16A8, RARS2, SSR1, TRIM54, HORMAD2, RNF133, PCGF5, HEPACAM2, CLEC3A, GLOD5, FNDC5, GNGT1, COPE, NINJ1, ALOXE3, GOLGA4, CD83, GSG1L, TNFRSF12A, TRHR, CHPF, GPR156, NDUFA7, CD226, SH2D2A, FRMD8, HMGB2, CRYGN, GNPNAT1, ATP9B, SMR3B, TMED4, PDIA6, HRAS, C9orf43, OTOL1, RASGRP4, BEST4, TRPV2, TOP1MT, HTRA2, BMAL2, GTF2IRD1, HSPA6, POLB, MT-ND1, MYO1C, CNGA2, H1-8, POU4F3, ATP23, IVL, ABRAXAS2, SUB1, ETFRF1, ZSCAN5C, ARAP1, POLR2L, EPHB6, USP49, H3C6, HOXB13, GJB7, PLXNA1, ZNF429, ADAM8, TUBG1, ATP11A, CALD1, BLOC1S2, ITLN2, TAF12, SEMG1, SULT1C2, SELENOW, RHOD, CDC6, BRI3, H4C16, RIPPLY3, RPS4X, PIWIL3, MEX3D, FBL, AMH, KIR3DL1, UBALD2, SIPA1L3, SPINK4, PCOLCE, LYRM1, CCDC9B, NID1, SH2D1A, TUSC1, CEACAM21, NAV1, LRP3, CTAG2, LRRC8A, BAD, PLEC, CTDNEP1, PIN1, OIP5, OR10X1, PHETA1, HS3ST3B1, EIF4EBP1, SNAP91, PRKAR2A, MYLIP, DSPP, ARRDC1, MYBBP1A, SETX, PTH, NUDT3, TESK1, ABCF1, RPRML, FARP2, ZNF750, H4C5, SUGT1, VSTM1, CLDND2, IL33, RASL11B, CNGB1, MMP17, AJAP1, PSMD1, GARIN1A, KCNV2, MC2R, FOXN4, YTHDC1, EPHA2, ODF1, TUT7, TNNI2, PAGE1, DEXI, HCK, RNF214, NPSR1, PRB4, H1-10, LRRC73, MRPL57, TAF8, PIK3R5, ZBTB7A, PDE9A, KLHL29, PSTK, FGL1, NTS, H4C9, RSPH9, OXGR1, CDH23, S1PR4, GLT6D1, TMEM50A, SMAD1, PAEP, GRHPR, NOC4L, PTPN5, PLEKHG2, HEG1, HTATIP2, PRND, RRP12, ITPKA, ZNF687, CCL4L1, CAMKK2, TMEM151B, CDON, SEMA3B, SRP9, ACSS2, MLLT1, RLBP1, SPATA18, IFT70B, RNF208, SHKBP1, COX19, TEX10, SNAP29, NLGN1, ZIC1, PDPK1, UMOD, RPL41, ITPKB, LDLR, STOML1, FEZ1, H2AC7, CST7, UGT1A8, CTSH, GSTM1, HUNK, KCNC3, SUSD2, GAPDHS, KCNJ6, COMP, MOCOS, DUSP9, FOXD3, LTB, SETBP1, ELP5, BMP5, SZRD1, TRPM5, RAB15, ZNF296, AKIRIN2, ASB7, TSPYL1, IFFO2, MLEC, SNX4, LYG2, WDFY3, OR5D18, ZSCAN4, UBA2, KDELR3, CAPRIN2, SSBP1, NFIL3, ADCY3, CIB2, PC, GTPBP1, TBCE, SRCAP, CAMK1, ATP7A, TCF23, CORO1A, PEAK3, SPANXN3, MYH1, DOT1L, IL9R, IP6K2, CTSW, SDHA, CSF1, NUPR1, PROX1, BTBD17, RIOX2, EEF2K, SNX29, ZNF791, IHH, URB2, DCBLD2, ODAM, SORCS1, ZNF223, SENP6, FGF21, TMEM143, SIGLEC12, ZNF692, CCAR1, PNPT1, PALM2AKAP2, DRD4, WSCD2, RTCA, ZDHHC24, MUTYH, CYB561, APLP1, SLC29A2, RSPH10B, ACIN1, SPRR2E, CCT6A, REEP5, H2BC1, S100A11, HEXD, MLX, OR4K2, GPR62, EVPL, DDX60L, ZNF665, CKAP2L, HP, CDH9, REEP2, ASB8, SSX5, SLC25A25, ZNF780A, NLRP8, ZFP36, MUCL3, DCDC1, UACA, GSTA2, FGF9, CHI3L2, TMEM222, EXOSC6, STAG3, PRKACG, ABCC11, ATP6V1B1, VBP1, MZT2A, ACTRT3, TNFAIP1, PGAP6, CPSF4, RASAL2, ACOX3, TEX13A, ISYNA1, RAPSN, SLC9A8, PLPP4, PRB1, C4BPB, CAMK2G, CATSPERD, ARHGEF6, S100A14, NRK, PLA2G15, CNMD, CD2BP2, KCNA5, GLCE, LDLRAD3, KLHL25, NMNAT1, LBX2, MYH9, CPNE9, MTF2, MAPK8IP2, SRRM1, TTLL8, PNMA3, ZNF697, MRPL22, FXYD2, LELP1, PXMP2, PRSS23, ATP6V1G3, PRUNE2, TCN2, LTV1, FAM133B, MYOM3, OR10G4, SAXO1, CFAP74, CERS4, MKS1, AARSD1, LYSMD3, PTPRN2, PNPLA6, MYO18B, SLC24A4, TRPM2, AFP, SNX8, SNTN, ERMN, RGS12, NAF1, ZNF165, CA1, ZKSCAN1, SUCO, GZMM, CCL26, STK32C, PPP3R2, VIM, LACC1, SLC5A8, EFCAB5, PTMS, TSPAN3, SPRR1A, GATD1, CIRBP, MATN2, RASD1, PLAGL2, ALKBH5, KAT2B, ARV1, GFM1, RCVRN, TUBA1B, OCEL1, C3orf70, EMILIN1, ME1, AP5Z1, PKNOX2, TRIML1, CSK, SEC14L2, TELO2, ADGRB2, NDRG4, PALMD, DNAJB6, CD244, CCL19, SFXN3, GNG13, RPS4Y2, OR11G2, CD300LB, STAC2, MOB3C, EPB41L4A, DAOA, EMC1, LUC7L3, TMEM175, GDF10, TCAF1, FOXN1, ZNHIT3, STX11, PILRA, EMC4, KLF4, PITPNM1, UQCRFS1, DNAJB13, PEX13, RFC1, CTDSP2, MRPL27, ASCL2, ZMAT2, RBPMS2, PMVK, CHMP5, NEXMIF, PCSK1N, UFC1, R3HCC1, GPM6B, GALM, PSMB10, ZNF444, PLAU, SYMPK, HUS1, ASRGL1, RIN3, BAG4, PI3, NNAT, FDXACB1, PIMREG, PTS, IFIT2, NECTIN4, DNAJB8, MRPS14, CRABP1, PDAP1, PLEKHM2, SNF8, TRIM58, ZNF500, PMEPA1, BIN1, SNTB1, MUCL1, PDCL3, TSSK2, GPR12, SRMS, STAM, EGFL6, SNRPF, ZNF497, LRPAP1, H3-3B, MPDZ, GABRA5, HIP1R, LBP, NCAPD3, EPYC, SHCBP1L, SLC25A1, CPAMD8, KHDRBS2, CLEC3B, CTRC, OLFM4, TRPC4AP, PIK3C2B, SFRP2, PDZD11, RIMKLA, RMI2, ZNF774, SAG, MAGEE2, BNIP3L, IP6K1, CIDEB, IRAG2, PKD1, SNED1, ROR2, CENPT, MUC6, ENTPD1, ASCC2, NDUFS1, FAXC, MYCT1, FSIP1, NUP214, ZNF626, NCK2, TIMM29, IL26, H1-0, TSPYL6, ITM2C, HSD3B7, TCF7L2, RBIS, NELFA, HDLBP, MORN4, VAPA, RASA2, SORBS1, MORC2, NR2F6, ST6GALNAC4, PGLS, ZNF449, DGKK, NFAM1, DRC10, S1PR2, SNW1, RNF113B, TENT4A, ZNF568, PRKAG2, LRRC47, MUC1, ESPL1, GPLD1, TMEM37, SPATA6, SERF1A, XIRP1, PARP10, CARD8, ACAD8, SMIM14, MTMR4, DYNC2I2, AVEN, FREM1, GUF1, ZNF787, TIGIT, GRM4, CEACAM20, ZNF25, LRRC4C, PLCL1, IFT70A, DDX11, FFAR2, AHCTF1, POLR2G, MED6, ZCCHC3, HABP2, DCD, MPL, PROZ, NOP56, KLC4, ELAVL3, MMEL1, SYCN, GFAP, EIF3C, PFKL, LAMTOR2, MAP6, TMED9, RBM43, CSRP3, GTF2A1, UBXN8, ASIC2, GLI2, ELP3, TRIP4, RPL3, LGI4, FAM20C, ZC3H10, PLXDC1, IGFBP5, OXNAD1, SMARCAD1, RNF44, CD276, EXOSC10, COX10, PI4K2A, MRPS28, IL12A, CSTF1, FGF3, OR2H1, TCEAL1, CCL3L3, CNOT6, IL2RG, CNTLN, NAA50, EPHA7, SLC18A2, PDRG1, NOP16, CXCL17, TNNT1, CYP27C1, TOGARAM2, IDH2, ZNF354B, DMP1, GOLGA7, DMBX1, IMMT, KRT4, IGLL1, PPP2R2C, RXFP4, ASPG, FAM174C, CEP72, CEND1, PCNT, KIRREL3, TTLL10, MAP4, BAG5, CYTH2, CARNMT1, NLRX1, B3GAT2, PLA2G6, HECTD4, SLC27A6, SLC66A2, PEX11G, MRM2, PDE8B, TTLL9, LCE3D, CCDC121, GTF3C6, SNRPD1, CCDC146, DPYS, CD80, TFAP2D, HMGN4, PTGER1, KIF13B, KCTD8, RNF141, ITGBL1, BAMBI, IRF6, ST3GAL2, CYP4F8, HSD17B3, XYLT2, KIF20B, MAPKAPK5, TSC2, ANXA8L1, TRPV4, CALCOCO2, EPB41L1, RAE1, GABRG1, WRNIP1, DMAP1, CHD9, CRYAA, EXOC3L2, CHLSN, XPC, TNS4, PDZD8, GSC2, COX20, PSMB5, SIX2, PPOX, LMNB1, OPHN1, GPR157, RNF151, TRAF2, RRP9, TMEM219, ATP5F1E, YIPF4, CYSTM1, FUS, FRS3, SKOR1, ADAMTS3, GNA14, ACTR5, FGF7, EAF2, CFAP68, FAM241B, DLG1, CDKN1C, RGS14, UGP2, CRTAM, FGF12, H2AC15, ARL2BP, UCN, RCOR2, PIP4K2A, DLX1, PAX9, SNORC, PSMC5, OR4B1, SLCO5A1, OR2T33, ZNF45, CTR9, TMC2, YPEL5, NUF2, PICK1, DBNDD1, PDZRN4, PTCH1, GSDME, TIPE3, OR10D3, ANKRD18A, PLP2, KIAA1143, ABHD17C, RTN3, CAPRIN1, TOX2, RASSF10, OR52A5, FLT1, PIM1, HEATR4, CBLN2, SIGLEC16, MRPS2, MAGEC2, MARCHF6, WFDC5, SEMA4D, PPIE, ANKDD1A, HAX1, M6PR, FUOM, ALPP, KICS2, SPMIP7, LGMN, SLC22A4, ARHGAP35, THG1L, CFAP57, ARRDC2, HINFP, DCAF4, NRDE2, BMF, OR1S2, PLEKHJ1, A4GNT, SLC45A4, SH3BGRL2, MAPK1IP1L, ODC1, DDX18, SEC23IP, SAMD15, PCDHB9, ARIH1, ALG10, INF2, DDX43, TMEM201, POPDC3, OR1E2, B9D1, PIGF, HES7, ATP1B1, ATL1, H2AC20, CFAP44, TSLIG3C, TNP2, DPP7, PARD3, GRAMD4, FES, CARMIL2, EVX1, CNN2, SKIC2, TMEM43, VAV2, RBM4B, RBFOX3, OTUB2, ERCC6L, BTG1, ZNF677, L3MBTL4, KRTAP19-3, RPS15, MAPK4, R3HDM4, PEX19, PIGL, CDK17, CACNA2D1, OR4S1, CDK5RAP3, PCNX4, PTPN13, DUS2, ZNF71, TUBGCP3, NGFR, AFMID, PTBP3, MED26, TPX2, KLHDC9, KCNK7, MMP2, MAGEC1, MAZ, ALPI, NLGN2, SRP19, OR4D2, EIF2S3, SLC30A4, SMO, NSUN6, PRAMEF10, TNFRSF8, IMPDH2, SSU72, ALDH2, KRT84, RASGRF1, ELK3, TAF2, ATN1, CNTN6, PSENEN, BMPR1B, TIMCC, MNS1, FAM13C, APOBEC3B, RAB27A, LSM2, MLIP, COA1, EXOC3L4, PPP2R5B, RPL36AL, GCHFR, ARRDC3, ZMAT1, LPCAT1, FZD10, BARX2, FABP7, TMEM131, HBM, WDR41, GZMK, FBXO32, ENPP5, FTO, IER3IP1, METTL26, KRTAP3-1, CCDC39, KEAP1, CHST10, ATP2B1, HMGB4, OR5A2, HMCN2, KHDC4, DOK2, NBPF9, DCTN4, FAM3D, CACNG7, TTK, CD200R1, PLAG1, ZNF675, DTNBP1, FBXL15, POLR3F, RIMBP3B, WFS1, FAM120C, TRIP10, PLEKHA4, MS4A8, PIAS4, ZIM3, SLC60A1, USP5, PLEKHB1, TNNI3, RWDD1, CRADD, FKBP3, SP8, SEC61A1, CDK2AP2, ABTB2, EBNA1BP2, ZNF676, LLGL2, NOX4, NABP1, TMEM174, BST1, PAXX, SPACA4, ARHGEF19, RBM6, MDGA2, RECQL, GJB3, SSB, ABI3, NFKBIB, SRSF12, N4BP2L1, NIFK, PSAP, NKAPL, PHRF1, CORO2A, MYL6B, GGT5, MAB21L1, UPK3B, BEND5, TENT5D, SIX3, CA10, DLX3, NOSIP, SLC33A2, MCM10, NUP43, MTFMT, NAGPA, CPNE3, COPS3, HOMER1, ZNF581, SPACA1, PRM2, TMEM229B, TRIM45, TWIST1, CHCHD6, NUDT16L1, CYGB, TMEM160, IRS2, ZNF280C, ELF4, ANKRD13B, BMP8B, FZD6, WIPF3, GATB, TCEAL7, CPA5, MICOS10, MDC1, OR2AG2, OR14J1, EFCAB7, OR11A1, CEACAM3, SCAND3, ABCA2, TSPAN9, MICA, CRYBA1, CATSPER4, AIM2, SPSB2, MRPS18C, RAD18, FAM217A, WDR97, MYLK2, TMEM120A, ATXN3, IKBKB, GLIS2, GFPT2, NOX1, DKK4, CBLN1, DDX25, LAPTM5, SESN3, IL1A, ZNF853, TTC23, CELF4, SNX11, LAMTOR3, KRTCAP2, FSTL4, CADM2, AP1B1, KLRC3, ODAD4, LHX1, MMP12, RPL34, PRR30, LMO1, LSM12, SLC30A3, PTGFRN, ADRA1D, ABHD18, HRK, ASF1A, RPH3AL, NEU3, TGFB1I1, ARPP19, GBX2, AGL, OGFR, DBX2, RBBP7, MGAM, MAGOH, YBX3, NREP, METAP1D, RFX7, PPP1R35, SPCS1, TTC39B, RNASE11, CNPY2, TRIR, RRM2, PYGM, AFG2A, MIB1, OR4D5, SCGB1D1, REXO1, MTMR7, MYH8, CNOT11, LTBR, MED18, LHFPL6, NPFF, THEMIS, CD1D, MAGEC3, CERS3, NMNAT3, TBCD, ADNP, ODF4, DPEP3, MASTL, RHOXF1, RCOR1, TKFC, PSMA8, UNC13D, RBBP9, ANKRD36, ZNF7, WNT8A, FBXW10, PFKFB1, SETD1B, ALG14
Column: pone.0026669.s005.xls-Feuil1-Unnamed_3
Caption: **Table S3**  List of differentially expressed genes after hesperidin consumption.(XLS)  Click here for additional data file

Paper: PMC3217928
